Paper: PMC4961398
Gene lists read by software from the paper's tables and supplementary files (Rummagene). Names were converted to human gene symbols, whatever the organism studied; row order is not kept.

Column: pone.0159708.s004.xls-Table_A-Table_S1_List_of_target_regions
Caption: Table A in **S1 File**  Supporting tables Table A in S1 File. List of target regions Table B in S1 File. Clinical characteristics of colorectal carcinoma patients Table C in S1 File. Quality control data for tissue and PBL libraries Table D in S1 File. Somatic nonsynonymous mutations discovered in tissue by NGS Table E in S1 File. Time points of blood sample collection Table F in S1 File. Quality control data for plasma libraries Table G in S1 File. Somatic nonsynonymous mutations discovered in plasma samples by NGS Table H in S1 File. cfDNA and ctDNA in serial plasma samples.(XLS)  Click here for additional data file
Genes (540): ABCB1, ABL1, ABL2, ACVR1B, ACVR2A, ADGRA2, AJUBA, AKT1, AKT2, AKT3, ALK, ALOX12B, AMER1, ANGPT1, ANGPT2, APC, APCDD1, AR, ARAF, ARFRP1, ARHGAP35, ARID1A, ARID1B, ARID2, ARID5B, ASXL1, ATM, ATR, ATRX, AURKA, AURKB, AXIN1, AXIN2, AXL, B2M, B4GALT3, BACH1, BAK1, BAP1, BARD1, BCL2, BCL2A1, BCL2L1, BCL2L11, BCL2L2, BCL6, BCOR, BCORL1, BCR, BLM, BMPR1A, BRAF, BRCA1, BRCA2, BRIP1, BTG1, BTK, C1QA, C1QB, C1QC, C1R, C1S, CAMK2G, CARD11, CASP8, CBFB, CBL, CBLB, CBR1, CCN6, CCND1, CCND2, CCND3, CCNE1, CD22, CD33, CD3D, CD3E, CD3G, CD52, CD79A, CD79B, CD80, CDC25C, CDC42, CDC73, CDH1, CDK12, CDK2, CDK4, CDK6, CDK8, CDKN1A, CDKN1B, CDKN2A, CDKN2B, CDKN2C, CDX2, CEBPA, CFLAR, CHD1, CHD2, CHD4, CHEK1, CHEK2, CHUK, CIC, CRBN, CREBBP, CRKL, CRLF2, CROT, CSF1R, CTCF, CTLA4, CTNNA1, CTNNB1, CUL4A, CUL4B, CYLD, CYP17A1, DAXX, DDR1, DDR2, DIS3, DNMT1, DNMT3A, DOCK2, DOT1L, DUSP6, EDNRA, EGFR, EGR3, EIF4A2, ELAC2, ELF3, ELMO1, EML4, EMSY, EP300, EPCAM, EPHA2, EPHA3, EPHA5, EPHB1, EPHB2, EPHB6, EPOR, EPPK1, ERBB2, ERBB3, ERBB4, ERCC2, ERCC3, ERG, ESR1, ETV1, ETV6, EWSR1, EXT1, EXT2, EZH2, FANCA, FANCC, FANCD2, FANCE, FANCF, FANCG, FANCI, FANCL, FANCM, FAT3, FBXW7, FCGR1A, FCGR2A, FCGR2B, FCGR2C, FCGR3A, FCGR3B, FGF10, FGF12, FGF14, FGF19, FGF23, FGF3, FGF4, FGF6, FGF7, FGFR1, FGFR2, FGFR3, FGFR4, FH, FLCN, FLT1, FLT3, FLT4, FNTA, FOXA1, FOXA2, FOXL2, FPGS, FUBP1, FYN, GAB2, GATA1, GATA2, GATA3, GID4, GNA11, GNA13, GNAQ, GNAS, GNRHR, GRIN2A, GRM3, GSK3B, H1-2, H2BC5, H3-3A, H3-5, H3C2, HCK, HDAC1, HDAC2, HDAC3, HDAC4, HDAC6, HDAC8, HGF, HIF1A, HLA-A, HNF1A, HRAS, HRH2, HSD17B3, HSD3B2, HSH2D, HSP90AA1, HSPA4, IDH1, IDH2, IFNAR1, IFNAR2, IGF1, IGF1R, IGF2, IKBKB, IKBKE, IKZF1, IL13RA2, IL2RA, IL2RB, IL2RG, IL7R, INHBA, IRF4, IRS2, ITGB2, JAK1, JAK2, JAK3, JUN, KAT6A, KCNH2, KDM5A, KDM5C, KDM6A, KDR, KEAP1, KIF1B, KIF5B, KIT, KLF4, KLHL6, KMT2A, KMT2C, KRAS, LCK, LHCGR, LIFR, LIMK1, LMO1, LRRK2, LYN, MAP2K1, MAP2K2, MAP2K4, MAP3K1, MAP3K13, MAPK1, MAPK3, MAPK8, MAPK8IP1, MAX, MC1R, MCL1, MDM2, MDM4, MECOM, MED12, MEF2B, MEN1, MET, MITF, MLH1, MLH3, MPL, MRE11, MS4A1, MSH2, MSH3, MSH4, MSH5, MSH6, MSR1, MTOR, MUC1, MUTYH, MYC, MYCL, MYCN, MYD88, NAV3, NBN, NCOA1, NCOA2, NCOR1, NEK11, NF1, NF2, NFE2L2, NFE2L3, NFKBIA, NKX2-1, NKX3-1, NOTCH1, NOTCH2, NOTCH3, NOTCH4, NPM1, NR3C1, NRAS, NSD1, NSD3, NTRK1, NTRK2, NTRK3, NUP93, PAK3, PAK5, PALB2, PARP1, PARP2, PARP3, PARP4, PAX5, PBRM1, PCBP1, PCM1, PDGFRA, PDGFRB, PDK1, PHF6, PIGF, PIK3C2A, PIK3C2B, PIK3C2G, PIK3C3, PIK3CA, PIK3CB, PIK3CG, PIK3R1, PIK3R2, PLK1, PML, PMS1, PMS2, PNRC1, POLQ, PPP2R1A, PRDM1, PRKAA1, PRKAR1A, PRKCA, PRKCB, PRKCG, PRKDC, PRPF40B, PRSS8, PRX, PSMB1, PSMB2, PSMB5, PTCH1, PTCH2, PTEN, PTP4A3, PTPN11, PTPRD, RAC1, RAC2, RAD21, RAD50, RAD51, RAD51B, RAD51C, RAD51D, RAD52, RAD54L, RAF1, RARA, RARB, RARG, RB1, REL, RET, RFC1, RHEB, RICTOR, RNASEL, RNF43, ROBO1, ROBO2, ROS1, RPA1, RPL22, RPL5, RPS14, RPS6KB1, RPTOR, RUNX1, RUNX1T1, RXRA, RXRB, RXRG, SDHAF2, SDHB, SDHC, SDHD, SEMA3A, SEMA3E, SETBP1, SETD2, SF1, SF3A1, SF3B1, SH2B3, SIK1, SIN3A, SLAMF7, SLC4A1, SLIT2, SMAD2, SMAD3, SMAD4, SMARCA1, SMARCA4, SMARCB1, SMARCD1, SMC1A, SMC3, SMO, SOCS1, SOX10, SOX17, SOX2, SOX9, SPEN, SPOP, SPRY4, SRC, SRD5A2, SRSF1, SRSF2, SRSF7, SSTR2, SSTR3, SSTR5, STAG2, STAT4, STAT5B, STK11, SUFU, SUZ12, SYK, TACR1, TAF1, TBL1XR1, TBX3, TEK, TENT5C, TERT, TET2, TFG, TGFBR2, TIPARP, TLR4, TMEM127, TNFAIP3, TNFRSF14, TNFRSF8, TNFSF11, TNFSF13B, TOP1, TOP2A, TOP2B, TP53, TRAF7, TRRAP, TSC1, TSC2, TSHR, TSHZ2, TSHZ3, TUBA1A, TUBB, TUBD1, TUBE1, TUBG1, TXNRD1, TYR, U2AF1, U2AF2, USP9X, VEGFA, VEGFB, VEZF1, VHL, WWP1, XBP1, XIAP, XPA, XPC, XPO1, XRCC3, YES1, ZNF217, ZNF703, ZRSR2

Column: pone.0159708.s004.xls-Table_D-Unnamed_1
Genes (66): ACVR1B, ANGPT1, APC, ARID1A, ARID1B, ARID5B, AXIN2, B4GALT3, BCR, BMPR1A, BRCA1, CDK12, CDX2, CHUK, CREBBP, DNMT3A, EDNRA, EPHB6, ERBB3, EWSR1, EXT1, FANCM, FBXW7, GSK3B, IFNAR2, IKZF1, IL2RB, KCNH2, KIF1B, KMT2D, KRAS, LRRK2, LYN, NCOA1, NF1, NOTCH1, NOTCH2, NR3C1, NSD1, NTRK3, PAK3, PALB2, PARP2, PARP4, PCM1, PIK3C2B, PIK3CA, PIK3CB, PIK3CG, PIK3R1, PMS2, RFC1, RICTOR, SF1, SLC4A1, SMAD4, SMARCA4, SSTR3, SYK, TBX3, TNFAIP3, TNFRSF14, TP53, TRRAP, TSHZ3, USP9X

Column: pone.0159708.s004.xls-Table_G-Unnamed_3
Genes (39): ACVR1B, ANGPT1, APC, ARID1B, AXIN2, BCL2L2, CHD4, CIC, CTNNB1, EPHB6, ETV4, EWSR1, FAT3, FBXW7, FGF10, GAB2, GATA1, IGF1R, KMT2B, KMT2C, KRAS, LYN, MTOR, NCOA1, NOTCH3, NOTCH4, PALB2, PARP3, PIK3CA, PMS2, PRKCG, PTPRD, SMAD4, SPEN, TNFSF11, TP53, TSC2, USP9X, XPC
